Paper: PMC8465135
Gene lists read by software from the paper's tables and supplementary files (Rummagene). Names were converted to human gene symbols, whatever the organism studied; row order is not kept.

Column: ijms-22-09965.nxml--Protein_Name
Caption: Some of the identified proteins have functions related to housekeeping processes and/or non-reproductive functions (**Table 3**)  Proteins recognized by ASA belonging to additional categoriesDNA/RNA bindingNUP155PPIBSERPINA3histone H3.1EEF1A1Histone H4HIST1H1ETXN1PPIAHist1h2bcGRHL3Complement activationC3C1QCC1QBC4BPCPN2C2C1QACFICytoskeletal proteinACTBTUBA1CTUBB4BDSPGFAPJUPMSNLipid metabolismCES1CRATPTGDSNPC2EPHX1GKGK2 *GK3 * (in human)APOEAPOA4APOMAPOC1PON1ADIPOQECI1OthersRPS27AITIH1AMBPTTRERP44PROCTRFKNG1ATRNITIH3NMES1CTSDSERPINA1GSTA3Il4i1SERPINA3FPZPPDIA4RAB2ACPB2
Genes (52): PPIB EEF1A1 C1QB C2 CTSD GRHL3 TUBA1C RAB2A JUP KNG1 ITIH3 CES1 SERPINA1 C1QA ECI1 MSN PON1 APOC1 PTGDS ADIPOQ SERPINA3 DSP GFAP RPS27A ITIH1 H1-4 APOM ATRN PPIA CPB2 AMBP GSTA3 TUBB4B ACTB COXFA4L3 APOA4 GK TXN ERP44 CRAT PZP TTR EPHX1 C3 NPC2 CPN2 PROC CFI PDIA4 C1QC APOE NUP155
